Paper: PMC11580186
Gene lists read by software from the paper's tables and supplementary files (Rummagene). Names were converted to human gene symbols, whatever the organism studied; row order is not kept.

Column: 12870_2024_Article_5829.nxml-Table_2-Genotype_code; 12870_2024_Article_5829.nxml-Table_5-Genotype
Genes (6): BAG6, C6orf47, CLIC1, GPANK1, MSH5, PRB3
